Source: Rummagene, which extracts columns of genes from supplementary tables. Genes are given as human symbols even where the study used another organism, and not in the table's order.

Genes (8): CALCA, CCL5, CXCL10, IL10, IL13, IL2, IL5, IL9
Column: GRP2016-4953120.nxml--pg_100_mg_colon
Caption: KC were significantly elevated in mice treated with rat-IgG2a compared to 12p40-mAb treated mice (**Table 1**)  Cytokine and chemokine levels in colonSCID healthy controlCCL5IL-2IL-5IL-9IL-10IL-13IP-10KCTNF-α

Paper: PMC4736578
